Source: Rummagene, which extracts columns of genes from supplementary tables. Genes are given as human symbols even where the study used another organism, and not in the table's order.

Genes (115): ANK3, MTA3, PBX1, TTYH3, HIPK2, RGS12, ME3, MPPE1, PHGDH, FAM234A, ARHGEF3, HNRNPLL, GAB1, RPTOR, KIAA0040, FAM153A, CLTCL1, LDLRAD3, LTBR, SMAD1, IMMP2L, SPAG1, SLC12A8, ABR, SDC2, ERN1, SLC35F5, EIF4E3, RALGDS, SERPINF2, LARS2, LRP5, GNG7, C2CD5, PRKN, LPAR3, HDAC4, SLC4A8, PGAM1, HAL, PTPRN2, HPCAL1, FNDC3B, MARCHF6, NSMCE1, ELMO1, CSMD2, GPRIN3, ERP29, ASXL1, TRAPPC9, ASAP3, MAD1L1, CERS6, FYN, FCHO2, SPIDR, SCTR, CHST8, ERGIC1, VCL, COPS4, ZNRF1, FOXP1, STMN1, TCF20, FOXO1, INSR, CUX1, SLC25A46, USP6NL, CACNA1D, BAHCC1, LPCAT1, UPP2, SEC62, SIPA1L2, ZMIZ1, NOSTRIN, MED13L, PDCD6, NOS3, CNGA3, AGPAT3, CAPZB, RDX, ERCC6L2, IL34, CHLSN, TUB, FAM117A, SYT1, COP1, GALNT2, GPR176, POR, EFNA5, WRN, PHTF2, JAZF1, SPTBN4, JARID2, RHPN2, NSMCE2, AQP2, VTI1A, HPS4, MACROD2, KCND3, ARHGAP24, TFEB, R3HDM4, ATXN10, NRXN1, ISG20
Column: Table_1.docx-1-Gene_reference
Caption: Log2 Fold Change ± 0.5 between the two tumor types ( Figure 1D and **Supplementary Table 1**)  Click here for additional data file

Paper: PMC9007725
